Gene lists read by software from the paper's tables and supplementary files (Rummagene). Names were converted to human gene symbols, whatever the organism studied; row order is not kept.

Genes (5): BMP15 FGFR2 GAPDH GDF9 POU5F1
Column: 404_2025_Article_8090.nxml-Table_1-Gene

Paper: PMC12374900
